Source: Rummagene, which extracts columns of genes from supplementary tables. Genes are given as human symbols even where the study used another organism, and not in the table's order.

Genes (7): SOX2, CDH5, KDR, POU5F1, GAPDH, KLF4, NANOG
Column: pone.0152993.s007.docx-0-Gene
Caption: the Stratagene MX3005P system (Agilent Technologies Palo Alto,CA, USA). Primer sequences are shown in **S2 Table**  Primer sequences of endogenous, exogenous and endothelial genes used for SYBR assays.(DOCX)  Click here for additional data file

Genes (10): PODXL, ISL1, CD34, NANOG, GDF3, GBX2, CRIPTO, DNMT3B, SOX2, GRB7
Column: pone.0152993.s006.docx-0-Genes
Caption: calibrators for endothelial genes. Accession numbers of TaqMan assays are presented in supplemental Data (**S1 Table**)  Accession numbers of TaqMan® (Applied Biosystems) assays used for quantitative-PCR.(DOCX)  Click here for additional data file

Paper: PMC4820260
